Source: Rummagene, which extracts columns of genes from supplementary tables. Genes are given as human symbols even where the study used another organism, and not in the table's order.

Genes (1433): A2M, AAAS, ABCA5, ABCA7, ABCF3, ABHD13, ABHD17A, ABHD5, ABTB1, ACAA1, ACADVL, ACD, ACO2, ACP1, ACSL1, ACSL5, ACTB, ACTN1, ACTR3, ACTR6, ADAM8, ADAP1, ADAR, ADD1, ADGRE5, ADGRG3, ADH5, ADRM1, AGPAT2, AGTRAP, AHSA1, AK2, AKAP8L, AKNA, AKR1A1, AKR1B1, AKT1, AKT2, ALAS2, ALDH16A1, ALG10B, ALG3, ALOX15B, AMDHD2, AMPD2, ANAPC16, ANGPTL7, ANKRD12, ANKRD13D, ANKRD26, ANKRD36, ANKRD36B, ANKRD36C, ANKRD49, ANKRD9, ANKZF1, ANPEP, ANXA11, ANXA2, AOAH, AP1B1, AP1G2, AP1S2, AP2S1, APBB1IP, APEH, APEX1, APH1A, APRT, AQP3, ARAP1, ARF5, ARFGAP1, ARFGAP2, ARGLU1, ARHGAP15, ARHGAP25, ARHGAP30, ARHGAP4, ARHGAP45, ARHGAP9, ARHGDIA, ARHGEF1, ARHGEF18, ARHGEF37, ARID4B, ARL13B, ARL5A, ARL8A, ARPC1B, ARPC2, ARRB1, ARRB2, ARRDC1, ARSA, ASL, ASNSD1, ATG16L2, ATG4B, ATOX1, ATP13A1, ATP13A2, ATP2A3, ATP5MC1, ATP5MC3, ATP5ME, ATP5MF, ATP5MJ, ATP5PO, ATP6AP1, ATP6V0B, ATP6V0D1, ATP6V0E2, ATP8B1, ATRX, ATXN2L, AUP1, B4GALT3, BABAM1, BACC1, BAX, BAZ2B, BCAP31, BCKDK, BCL2A1, BCL3, BCL7B, BDH2, BECN1, BHLHA15, BID, BIN1, BIN2, BIN3, BIRC2, BIRC5, BLOC1S2, BLVRB, BORCS7, BORCS8-MEF2B, BRAT1, BRD7, BRMS1, BTAF1, BTF3, BTN3A2, BUB1, C11orf21, C11orf58, C19orf53, C1orf162, C2orf69, C2orf76, C4orf33, C5AR1, C5orf24, C9orf72, C9orf78, CALCOCO1, CALHM2, CALM3, CAP1, CAPG, CAPN1, CAPZA2, CAPZB, CARD16, CARF, CARM1, CARS2, CASP1, CASP4, CASP8, CAST, CCDC107, CCDC112, CCDC18, CCDC7, CCDC82, CCDC88A, CCDC88B, CCM2, CCNA1, CCNB2, CCND3, CCNDBP1, CCNK, CCNQ, CCNT2, CCNY, CCS, CCT3, CD2, CD247, CD300A, CD320, CD37, CD3D, CD3E, CD44, CD48, CD52, CD6, CD68, CD69, CD79B, CD82, CDA, CDC123, CDC16, CDC20, CDC25B, CDC34, CDC37, CDC42, CDC42BPA, CDIPT, CDK11A, CDK11B, CDK5RAP3, CDR2L, CENPE, CENPK, CENPT, CEP250, CEP290, CEP63, CEP85L, CERS2, CETN3, CFAP251, CFDP1, CFLAR, CHD3, CHD4, CHD9, CHI3L1, CHID1, CHKB, CHMP1A, CHMP3, CHMP5, CHTOP, CIAO2A, CIB1, CIMAP1B, CIRBP, CIZ1, CKLF, CKLF-CMTM1, CKS2, CLASRP, CLEC2B, CLEC4D, CLEC4E, CLIC3, CLK1, CLK3, CLK4, CLN3, CLPP, CLTA, CLTB, CLU, CMTM7, CNBP, CNN2, CNPPD1, CNTLN, COASY, COG4, COL18A1, COL22A1, COMMD6, COMMD8, COPE, COPS2, COPS6, COPZ1, COQ8B, CORO1A, COX4I1, COX5A, COX6C, COX7A2, COX7B, COX7C, COXFA4, CP, CPEB2, CPEB3, CPNE1, CPPED1, CPVL, CRIP1, CRTAP, CRTC2, CSDE1, CSF3R, CSK, CSNK1D, CSNK1G2, CSTA, CTBP1, CTDNEP1, CTDP1, CTDSP1, CTNND2, CTSA, CTSC, CTSD, CTSH, CTSW, CXCL8, CXXC1, CYB5R1, CYBA, CYBC1, CYP27A1, CYREN, CYRIB, CYTH4, DAP3, DBI, DBNL, DCTN1, DCUN1D4, DCXR, DDX39A, DDX41, DDX5, DDX56, DECR1, DEDD, DEDD2, DEF8, DENND1B, DENND1C, DENND2D, DENND5A, DGKA, DGKZ, DHPS, DHRS12, DHX16, DHX34, DLG2, DMTN, DMXL2, DNAH14, DNAJA1, DNAJB14, DNAJB4, DNAJC4, DNAJC7, DNASE2, DNM2, DOCK2, DOK2, DPEP2, DPF2, DPM1, DRAP1, DRG2, DTX2, DUS1L, DUSP4, DYNLL1, DYNLT1, EAF2, EAPP, ECHDC2, ECSIT, EDC4, EDEM2, EDEM3, EDF1, EEA1, EFHD2, EGLN1, EHBP1L1, EIF1, EIF2D, EIF2S3, EIF2S3B, EIF3B, EIF3D, EIF3E, EIF3F, EIF3G, EIF3H, EIF3I, EIF3L, EIF4A1, EIF4A2, EIF4B, EIF4G1, EIF4G2, EIF6, ELMO1, ELMOD2, ELOB, ELOVL1, EMC2, ENSA, EPB41, ERCC1, ERGIC1, ERGIC2, ERP29, ERP44, ESCO1, ESF1, ESYT1, ETFA, EVI2A, EVL, EWSR1, EXOC3, EXOSC10, FAAP20, FAM117A, FAM133B, FAM135A, FAM217A, FAM50A, FAM76B, FANCM, FAR1, FARSA, FASTK, FAXDC2, FBRSL1, FBXO7, FBXW4, FBXW5, FCER1G, FCGR2A, FCGR3B, FCGRT, FCHO1, FCHSD1, FCMR, FDPS, FES, FGD2, FGD3, FGD6, FGR, FHL3, FIBP, FKBP11, FKBP2, FKBP8, FLOT2, FLT3LG, FMNL1, FPGT, FSIP2, FTH1, FXYD5, FYB1, G6PD, GAK, GALK1, GALNS, GALT, GANAB, GAPDH, GARS1, GBP1, GCA, GDI2, GGA1, GIMAP2, GIMAP4, GIN1, GIT2, GKAP1, GLT1D1, GMFG, GMIP, GMPPA, GNB1, GNB2, GNLY, GNPTG, GOLGA4, GOLGA8B, GPAA1, GPATCH11, GPR108, GPR146, GPR52, GPS1, GPX4, GRAP2, GRK2, GRN, GSK3A, GSN, GSTK1, GSTP1, GTF2F1, GTF3A, GUCD1, GUK1, GYPB, GYPC, GZMA, GZMH, H1-0, H1-3, H1-4, H2AC20, H2AZ1, H2BC17, H2BC5, H3-3B, HADHA, HAGH, HAT1, HAX1, HCK, HCLS1, HDAC1, HDAC10, HDAC3, HDAC7, HDGF, HDGFL2, HDLBP, HEMGN, HERPUD1, HEXA, HEXD, HGS, HINT1, HK1, HK3, HLA-A, HLA-B, HM13, HMCES, HMGN1, HMGN2, HMGN3, HNMT, HNRNPA1, HNRNPA2B1, HNRNPA3, HNRNPC, HNRNPH3, HNRNPK, HNRNPM, HNRNPUL1, HPN, HPS1, HS1BP3, HSH2D, HSPA9, HSPB1, HSPD1, ICAM2, ICAM3, IDH3B, IDI1, IDS, IFI16, IFI30, IFI6, IFIH1, IFNGR2, IFT74, IFT80, IGFLR1, IKBKE, IL12RB1, IL2RG, IL32, IL6R, ILF3, ILK, ILRUN, IMMP1L, IMMT, IMP4, IMPDH1, IMPDH2, ING4, INO80B, INO80E, INPP5K, INPPL1, INSIG2, INSYN2B, INTS11, IPMK, IRF1, IRF3, ISCU, ISG20, ITGAL, ITGAV, ITGAX, ITGB1BP1, ITGB2, ITGB7, IVD, IWS1, JAML, JMJD1C, KANK2, KANSL1, KARS1, KBTBD12, KBTBD3, KBTBD8, KCNAB2, KIAA0825, KIF20B, KLC3, KLHDC7B, KLHDC8B, KLRB1, KLRC1, KLRF1, KMT2C, KPNA5, KRCC1, KRT1, KRT80, KRTCAP2, KXD1, LACC1, LAMP2, LAMTOR4, LAMTOR5, LAPTM5, LARP1B, LARP7, LAT2, LCK, LCN2, LCP2, LENG1, LFNG, LGALS1, LGALS9, LHPP, LIG1, LIMD2, LIME1, LIMK2, LMF2, LONP1, LPAR6, LRCH4, LRPAP1, LRRC37A, LRRCC1, LSM10, LSM14B, LSM3, LSM4, LSM8, LTA4H, LTBR, LTF, LTN1, LY96, M6PR, MAEA, MAN1A2, MAN2B1, MAN2C1, MAP1LC3A, MAP2K2, MAP2K3, MAP4K3, MAPK12, MARCHF2, MARK3, MARS1, MATK, MBD2, MBD3, MBNL1, MCRS1, MED24, MED25, MEFV, MELK, MGAM, MIER3, MIIP, MINDY1, MIX23, MKNK2, MKRN1, MLF2, MLKL, MLLT1, MLX, MMP24OS, MMP25, MOB1B, MOB3A, MOB4, MPP1, MPPE1, MRPL1, MRPL13, MRPL2, MRPL22, MRPL28, MRPL32, MRPS11, MRPS18A, MRPS25, MRPS33, MRTFA, MS4A6A, MTMR14, MTMR7, MVB12A, MVP, MX1, MX2, MXD4, MYBL1, MYBL2, MYL12A, MYL6, MYL9, MYNN, MYO15B, MYO1F, MYO1G, MYO9B, MYOM2, MZB1, MZT1, MZT2B, N4BP1, NAA10, NACA, NADK, NADSYN1, NAGK, NAMPT, NAP1L1, NARF, NASP, NAXE, NBEAL1, NBEAL2, NBR1, NCF1, NCF2, NCF4, NCKAP1L, NCOA4, NDEL1, NDUFA11, NDUFA12, NDUFA5, NDUFB10, NDUFB3, NDUFB9, NDUFS2, NDUFS3, NDUFS4, NDUFS7, NDUFV1, NDUFV3, NECAP2, NELFB, NELFCD, NES, NFE2, NFIX, NFKBIA, NFYB, NHP2, NKG7, NKX3-1, NLRP1, NLRP12, NMD3, NME3, NOB1, NONO, NOP53, NOP56, NOSIP, NPEPL1, NPL, NPM1, NPRL2, NPRL3, NR1H2, NRDC, NSA2, NSFL1C, NSMCE2, NT5C, NT5C2, NUB1, NUCB1, NUCKS1, NUCLEOLIN, NUDCD1, NUDT22, NXF1, OAS1, OASL, OAZ1, OCEL1, OGA, OPTN, ORAI2, OS9, OSER1, OST4, OSTF1, OTOF, OTUB1, OTUD5, OTUD6B, OXA1L, P2RY14, PAK1, PARK7, PARP1, PARP10, PARP12, PARVB, PARVG, PBXIP1, PCBP2, PCSK7, PDCD10, PDCD2, PDCD4, PDCD6, PDHB, PDLIM1, PDLIM7, PEAK3, PECAM1, PEF1, PES1, PET100, PFDN4, PFDN5, PGAP4, PGAP6, PGGHG, PHB2, PHC2, PHF20L1, PHF21A, PHF5A, PHF6, PHIP, PHKG2, PHYKPL, PI4K2B, PI4KB, PICALM, PIEZO1, PIGT, PIH1D1, PIK3AP1, PIK3R5, PILRB, PINK1, PIP4K2A, PISD, PITPNM1, PKMYT1, PKN1, PKN2, PLAAT4, PLAC8, PLAUR, PLBD1, PLCB2, PLEKHG3, PLEKHM1, PLEKHM2, PMAIP1, PML, PNKP, PNPLA2, PNPLA6, POLDIP3, POLG, POLK, POLR2E, POLR2G, POLR2K, POLR3GL, POU2F2, PPDPF, PPIE, PPIG, PPIH, PPM1B, PPM1G, PPM1M, PPP1CA, PPP1R12C, PPP1R18, PPP1R2, PPP1R7, PPP1R9B, PPP4C, PPP4R2, PPP6R1, PPT1, PQBP1, PRAM1, PRCC, PRDX5, PREX1, PRKACB, PRKCB, PRKCD, PRKCSH, PRMT2, PRMT5, PRR13, PRR14, PRR5, PRSS37, PSD4, PSMA4, PSMA5, PSMA6, PSMA7, PSMB10, PSMC6, PSMD13, PSMD2, PSMD4, PSMD6, PSMD8, PSTPIP1, PTAR1, PTBP1, PTBP2, PTGES2, PTK2B, PTMA, PTOV1, PTP4A2, PTPA, PTPN18, PTPN6, PTS, PUF60, PXN, PYGL, PZP, QARS1, QRICH1, QTRT1, R3HDM4, RAB37, RAB4B, RAB5IF, RABL6, RACK1, RAD23A, RAF1, RALY, RAN, RANBP1, RANBP6, RANGAP1, RAP1GAP, RASAL3, RASGRP2, RASGRP4, RB1CC1, RBCK1, RBIS, RBM14-RBM4, RBM3, RBM38, RBM39, RBM4, RBM41, RBM5, RBM6, RBM8A, RBP7, RBX1, RCN2, RDH11, RELA, RENBP, RESF1, RETREG2, REX1BD, RFC2, RFXANK, RGL4, RGS10, RGS18, RGS2, RHBDD2, RHOC, RHOT2, RICTOR, RIDA, RIF1, RILPL2, RIMBP3, RIPOR2, RMC1, RNASEK, RNASET2, RNF10, RNF126, RNF167, RNF181, RNF19B, RNF208, RNF25, RNF7, RNFT1, RNPEP, RNPEPL1, ROCK1, ROGDI, RPH3A, RPL10, RPL10A, RPL11, RPL13A, RPL21, RPL22L1, RPL23, RPL26, RPL26L1, RPL27, RPL28, RPL30, RPL31, RPL32, RPL34, RPL35, RPL35A, RPL39, RPL4, RPL41, RPL5, RPL6, RPL7, RPL8, RPL9, RPLP0, RPLP1, RPN2, RPS11, RPS12, RPS13, RPS15A, RPS16, RPS19, RPS2, RPS21, RPS24, RPS27, RPS27A, RPS27L, RPS29, RPS3, RPS3A, RPS4X, RPS5, RPS6, RPS6KA4, RPS6KB2, RPS7, RPUSD3, RRAS, RRM2, RSL24D1, RSRC2, RSRP1, RTF2, RUVBL2, RWDD3, RXFP2, S100A4, S100A8, SAFB, SAMD14, SAMHD1, SAP30BP, SARAF, SARS1, SAT2, SCN9A, SCOC, SCPEP1, SCYL1, SDC1, SDF2, SDF4, SDHD, SEC11A, SEC14L1, SEC24C, SEC62, SELENOW, SEM1, SENP7, SEPTIN1, SEPTIN6, SEPTIN7, SERF2, SERPING1, SF3A1, SF3B6, SFI1, SGSM3, SGTA, SH2B2, SH2D1A, SH3BGRL, SH3BP2, SH3GLB2, SH3KBP1, SH3TC1, SHARPIN, SHC1, SHFL, SHISA5, SHKBP1, SHOC1, SIDT2, SIGIRR, SIL1, SIPA1, SIRPB1, SIRT7, SKIL, SLC11A1, SLC12A9, SLC16A7, SLC25A11, SLC25A3, SLC25A37, SLC25A39, SLC35A1, SLC35H1, SLC39A9, SLC44A2, SLC75A1, SLCO3A1, SLF1, SLX9, SMARCC2, SMARCE1, SMIM1, SMPD1, SNAPC1, SNF8, SNRNP70, SNRPA, SNRPB, SNRPC, SNRPD1, SNRPE, SNRPG, SNRPN, SNURF, SNX1, SNX17, SNX3, SNX4, SP100, SPATS2L, SPC24, SPCS2, SPG21, SPICE1, SPINT2, SPNS1, SPOCD1, SPRYD3, SPSB3, SPTAN1, SRP9, SRSF2, SRSF5, SRSF7, SSR1, SSR4, SSRP1, ST6GALNAC4, STARD10, STARD3, STARD4, STAT1, STAT5B, STAT6, STK11, STK25, STK40, STRADA, STRADB, STUB1, STX10, STX3, STX4, STX5, STXBP2, STXBP3, SUB1, SUGP1, SULF2, SULT1A1, SUMF2, SUN2, SYCP2, SYMPK, SYTL1, TACC3, TAF6, TANGO2, TAOK3, TATDN1, TAX1BP3, TBC1D17, TBC1D22A, TBC1D3D, TBXAS1, TCF25, TCF7, TCIRG1, TECR, TESC, TET2, TEX264, TFEB, TFEC, TFIP11, TGFB1, THAP5, THAP7, THEMIS2, TIMM17B, TIMM8B, TLE5, TMA7, TMBIM1, TMEM120A, TMEM126A, TMEM126B, TMEM127, TMEM141, TMEM219, TMEM222, TMEM259, TMEM50A, TMEM68, TMEM91, TMEM98, TMSB4X, TMX2, TMX3, TNFAIP2, TNFRSF1A, TNFSF13, TNIP1, TNK2, TNNT1, TNS1, TOM1, TOMM5, TOMM7, TOP2B, TOR2A, TPM3, TPM4, TPP1, TPT1, TPX2, TRA2A, TRA2B, TRABD, TRAF3IP3, TRAPPC13, TRAPPC14, TRAT1, TREM1, TRIAP1, TRIM28, TRIM8, TRMT11, TRMT13, TRMT2A, TROAP, TRPC3, TSC2, TSC22D4, TSGA10, TSPAN14, TTC32, TTC33, TTLL3, TTN, TUBA1A, TUBA4A, TVP23B, TWF1, TWF2, TXNDC17, TXNDC9, TYK2, TYMP, TYROBP, U2AF1L4, U2AF2, UBA1, UBAP1, UBE2D3, UBE2I, UBE2J2, UBE2V1, UBL5, UBR2, UBXN1, UBXN6, UCHL1, UNC119, UNC13D, UPP1, UQCR11, UQCRB, UQCRC1, UQCRH, URM1, USF1, USF2, USP15, USP4, USP53, USP6, UTP6, UTS2, VAV1, VCP, VIL1, VIM, VKORC1, VMP1, VNN2, VPS16, VPS28, VPS51, VRK3, VTI1B, VWA2, WARS1, WAS, WASHC3, WASHC4, WBP1, WDR1, WDR45, WDR83OS, WDR89, WDTC1, WHR1, XAB2, XPNPEP1, XPO6, XRCC4, YAE1, YBX3, YIF1B, YIPF3, YKT6, YOD1, YPEL3, YTHDF2, YWHAB, YWHAZ, ZAP70, ZBTB20, ZBTB41, ZC3H6, ZCCHC10, ZDHHC17, ZFAND1, ZFAND2B, ZMAT1, ZNF117, ZNF181, ZNF207, ZNF22, ZNF254, ZNF267, ZNF280D, ZNF292, ZNF302, ZNF322, ZNF385A, ZNF441, ZNF442, ZNF460, ZNF484, ZNF493, ZNF518A, ZNF583, ZNF644, ZNF66, ZNF675, ZNF680, ZNF708, ZNF721, ZNF799, ZNF91, ZNF92, ZNHIT1, ZSWIM8
Column: mmc12.xlsx-SARS-CoV-2_Mild-Table_S6_Overlap_of_alternatively_spliced_and_differentially_expressed_genes_in_mild_COVID-19
Caption: SARS-CoV-2 (Severe) group, compared with SARS-CoV-2 (Mild) group (Supplementary Figs. S5A and C and **Table S6**)  Multimedia component 12

Genes (2431): AAAS, AARS1, ABCA7, ABCB9, ABCF3, ABHD17A, ABHD5, ABI3, ABLIM3, ABTB1, ACAA1, ACAA2, ACADSB, ACADVL, ACAP3, ACD, ACHE, ACIN1, ACO2, ACOT7, ACOT8, ACOT9, ACOXL, ACP1, ACP5, ACSL1, ACSL5, ACSM3, ACTB, ACTG1, ACTN1, ACTR10, ACTR3, ADAM15, ADAM8, ADAMTS2, ADAP1, ADAR, ADCY3, ADD1, ADGRD1, ADGRE1, ADGRE3, ADGRE5, ADGRG3, ADH6, ADISSP, ADM, ADM2, AFF3, AGAP2, AGPAT2, AGTRAP, AHCTF1, AHCY, AHSP, AIM2, AJAP1, AK1, AK2, AKAP11, AKAP8L, AKNA, AKR1A1, AKR1B1, AKT1, AKT2, ALAS2, ALDH16A1, ALDH2, ALDH3B1, ALDOC, ALG12, ALG3, ALG5, ALG8, ALKBH5, ALKBH6, ALOX15, ALOX5AP, ALPL, AMDHD2, AMFR, AMPD2, AMZ2, ANAPC15, ANAPC16, ANAPC5, ANAPC7, ANK1, ANKLE2, ANKRD11, ANKRD13A, ANKRD2, ANKRD9, ANLN, ANP32E, ANPEP, ANXA11, ANXA2, ANXA3, ANXA4, ANXA6, ANXA7, AOAH, AP1G2, AP1M1, AP2M1, AP2S1, AP3S2, AP5B1, AP5Z1, APBB1IP, APEH, APEX1, APH1A, APLP2, APOBEC3A, APOBEC3B, APOL2, APRT, AQP9, ARAP1, ARF3, ARF5, ARFGAP2, ARG1, ARHGAP25, ARHGAP30, ARHGAP4, ARHGAP45, ARHGAP9, ARHGEF1, ARHGEF11, ARHGEF18, ARHGEF2, ARHGEF4, ARL16, ARL3, ARL6IP4, ARL8A, ARPC1A, ARPC1B, ARPC3, ARPIN, ARRB1, ARRB2, ARRDC1, ARSA, ASB8, ASCC2, ASL, ASPM, ASPRV1, ATF4, ATG13, ATG16L2, ATG4B, ATG4D, ATG7, ATM, ATOSB, ATOX1, ATP13A1, ATP13A2, ATP2A3, ATP5F1B, ATP5F1C, ATP5MC1, ATP5MC2, ATP5ME, ATP5MF, ATP5MJ, ATP5MK, ATP5PO, ATP6V0B, ATP6V0D1, ATP6V0E2, ATP6V1H, ATP8B1, ATP8B2, ATXN2L, AUNIP, AUP1, AURKA, AURKB, AXIN1, B3GNT8, B4GALT2, B4GALT3, BABAM1, BACC1, BAG1, BAK1, BAMBI, BANK1, BANP, BAP1, BATF, BATF2, BAX, BCAP31, BCKDHA, BCKDK, BCL2L1, BCL2L12, BCL2L2-PABPN1, BCL3, BCL6, BCL7B, BCOR, BCR, BECN1, BHLHA15, BID, BIK, BIN1, BIN2, BIN3, BIRC5, BIRC7, BLTP2, BLVRA, BMAL1, BMAL2, BMP8B, BMX, BNIPL, BOP1, BORCS8-MEF2B, BPGM, BPI, BRAP, BRAT1, BRD7, BRMS1, BSCL2, BSDC1, BST1, BST2, BTAF1, BTBD2, BTN3A1, BUB1, BUB1B, BUD23, C10orf105, C11orf21, C12orf57, C12orf75, C17orf100, C19orf38, C19orf53, C1QA, C1QB, C1QC, C1orf122, C1orf162, C3AR1, C5AR1, C9orf78, CA12, CA4, CACNA1A, CACNA2D3, CACNB4, CACNG6, CAD, CADM1, CALCOCO1, CALCOCO2, CALM2, CALM3, CALU, CAMK1, CAMK2G, CAMP, CANT1, CAPG, CAPN13, CAPZA2, CAPZB, CARD16, CARD19, CARD8, CARMIL2, CARS2, CASC3, CASP1, CASP8, CASS4, CAST, CAV1, CBX3, CC2D1B, CCAR2, CCDC159, CCDC71L, CCDC88B, CCL2, CCM2, CCNA1, CCNA2, CCNB1, CCNB1IP1, CCNB2, CCND3, CCNDBP1, CCNE1, CCNF, CCNK, CCNY, CCRL2, CCS, CCT6A, CCT7, CD14, CD151, CD177, CD1C, CD200, CD22, CD247, CD248, CD300A, CD300LF, CD302, CD320, CD33, CD36, CD37, CD38, CD3D, CD3E, CD4, CD44, CD47, CD48, CD55, CD6, CD63, CD68, CD70, CD72, CD74, CD79B, CD82, CDA, CDC123, CDC16, CDC20, CDC25A, CDC25B, CDC25C, CDC34, CDC37, CDC42SE1, CDC45, CDC6, CDCA2, CDCA3, CDCA5, CDCA8, CDK1, CDK10, CDK11A, CDK11B, CDK13, CDK16, CDK4, CDK5RAP2, CDK5RAP3, CDKN1A, CDKN2A, CDKN2C, CDT1, CEACAM1, CEACAM3, CEACAM6, CEACAM8, CELF2, CELSR2, CENPF, CENPM, CENPW, CENPX, CEP250, CEP55, CEP63, CERCAM, CERS2, CERS4, CFAP298-TCP10L, CFAP44, CFAP57, CFAP68, CFDP1, CFLAR, CHD2, CHD3, CHD4, CHEK1, CHI3L1, CHIT1, CHKB, CHMP1A, CHPF, CHST15, CHTF8, CIAO1, CIAO3, CIAPIN1, CIC, CINP, CIRBP, CIT, CITED4, CIZ1, CKAP2L, CKAP4, CKLF, CKLF-CMTM1, CKS1B, CKS2, CLASRP, CLDN9, CLEC4A, CLEC4E, CLEC5A, CLEC7A, CLEC9A, CLK1, CLK3, CLN3, CLPP, CLSPN, CLU, CMTM3, CMTM5, CMTM7, CMTR1, CNBP, CNGA4, CNIH4, CNKSR1, CNKSR2, CNN2, CNOT2, CNP, COA4, COASY, COG1, COG4, COL17A1, COL18A1, COMMD3, COMMD4, COMMD9, COMT, COP1, COPA, COPE, COPS3, COPZ1, CORO1A, CORO1B, CORO2B, COX19, COX4I1, COX5A, COX7A2, COX7B, COX7C, COX8A, CPNE1, CPNE5, CR2, CRACR2B, CRAT, CREB3, CREG1, CRIP1, CRISP3, CRKL, CROCC2, CRTC2, CRYBG3, CS, CSAD, CSDE1, CSF1, CSF1R, CSF3R, CSK, CSNK1D, CSNK1G2, CSRNP1, CSRP1, CST7, CTBP1, CTDSP2, CTNNAL1, CTNNBIP1, CTSA, CTSC, CTSD, CTSG, CTSH, CTSL, CTSS, CUBN, CUL3, CUX1, CXCL13, CXCR1, CXXC1, CYB561A3, CYB5R4, CYBA, CYBC1, CYFIP2, CYREN, CYRIA, CYRIB, CYSLTR2, CYSTM1, CYTH1, CYTH2, CYTH4, DAZAP1, DBI, DBNL, DCAF12, DCPS, DCTN1, DCTN2, DCTN3, DCXR, DDB2, DDN, DDX1, DDX23, DDX27, DDX39A, DDX3X, DDX41, DDX46, DDX5, DECR1, DEDD2, DEF6, DEF8, DEFA3, DEGS1, DENND1A, DENND1C, DENND2D, DENND5A, DERL2, DGAT2, DGCR6L, DGKA, DGKZ, DGLUCY, DGUOK, DHCR24, DHPS, DHRS12, DHRS13, DHRS9, DHX34, DHX57, DHX8, DLGAP4, DLGAP5, DLST, DMTN, DMXL2, DNAH17, DNAJA1, DNAJB11, DNAJC17, DNAJC19, DNAJC4, DNAJC7, DNM2, DNMT1, DNPEP, DOCK2, DOCK5, DOCK8, DOCK9, DOK2, DOK3, DPCD, DPEP1, DPEP2, DPH1, DPH7, DPM1, DPM2, DPP7, DPP9, DRAM2, DRAP1, DRAXIN, DTL, DTNBP1, DTX2, DUS1L, DYNC1H1, DYNC1I2, DYNC2I2, DYNLRB2, DYSF, E2F1, E2F4, E2F8, EBP, ECE1, ECI2, ECSIT, EDC4, EDEM2, EDF1, EFCAB12, EFHD2, EFTUD2, EGFL7, EGLN2, EHBP1L1, EIF1, EIF2A, EIF2AK1, EIF2B5, EIF2S2, EIF2S3B, EIF3E, EIF3F, EIF3G, EIF3H, EIF3I, EIF3J, EIF3L, EIF4A1, EIF4A2, EIF4B, EIF4G1, EIF4G2, EIF4H, EIF5, EIF6, ELL2, ELMO1, ELMO2, ELOB, ELOC, ELOVL1, ELP2, EMC3, EMC4, EMILIN2, EML2, EML3, EMP1, EMP3, ENTPD6, ENY2, EPB41, EPB42, EPHA4, EPHB2, EPPK1, EPS15L1, EPSTI1, ERCC1, ERGIC1, ERGIC3, ERI3, ERP29, ERVH48-1, ESAM, ESCO2, ESD, ESPL1, ESRRA, ESYT1, ETFA, ETHE1, EWSR1, EXO1, EXOC3, EXOSC1, EXOSC10, EXOSC4, F12, FAAP20, FABP5, FADD, FAM117A, FAM117B, FAM135A, FAM177A1, FAM193A, FAM20A, FAM219B, FAM32A, FAM3A, FARSA, FASTK, FBH1, FBLN2, FBXO11, FBXO16, FBXO39, FBXO6, FBXO7, FBXO9, FBXW2, FBXW5, FCER1A, FCER1G, FCER2, FCGR1A, FCGR2A, FCGRT, FCHO1, FCHSD1, FCMR, FCRL1, FCRL2, FCRL3, FDPS, FECH, FEN1, FERMT3, FES, FFAR2, FFAR3, FGD2, FGD3, FGD6, FGR, FHL2, FHL3, FHOD1, FIBP, FIS1, FKBP11, FKBP2, FKBP5, FKBP8, FLAD1, FLNA, FLOT1, FLOT2, FLT3LG, FMNL1, FNTA, FOLR3, FOXM1, FPR1, FRMD3, FRY, FSIP2, FUS, FXYD5, FYB1, FYN, FZD5, G0S2, G6PD, GAA, GABARAPL2, GADD45A, GADD45B, GADD45G, GAK, GALK1, GALM, GALNS, GALNT14, GALNT5, GALT, GANAB, GAPDH, GARS1, GAS2L1, GAS6, GATA1, GATA2, GATA6, GATAD2A, GATD1, GATD3, GBF1, GBP7, GCA, GDF15, GET4, GGH, GID8, GIMAP4, GIMAP8, GINS2, GIT2, GK, GLA, GLDC, GLIPR1, GLIPR2, GLMP, GLOD4, GLRX5, GLT1D1, GLYR1, GM2A, GMFG, GMIP, GMNN, GMPPA, GMPPB, GMPR, GNAI1, GNAS, GNB1, GNG2, GNG5, GNLY, GNPTG, GOLGA7, GOLGA8B, GOSR2, GPAA1, GPC1, GPN2, GPR108, GPR137, GPR27, GPR84, GPRC5D, GPS1, GPT2, GPX4, GRAMD1A, GRAP, GRAP2, GRINA, GRIPAP1, GRK2, GRN, GRSF1, GSDMB, GSK3A, GSN, GSPT1, GSS, GSTK1, GSTO1, GSTP1, GTF2A2, GTF3A, GTPBP2, GTSE1, GUK1, GUSB, GYG1, GYPB, GYPC, GZMA, H1-0, H1-2, H2AC19, H2AJ, H2AX, H2AZ1, H2AZ2, H2BC11, H2BC12, H2BC17, H2BC21, H2BC5, H2BC6, H2BC8, H2BC9, H3-3B, H3C10, H4C6, H4C8, H4C9, HACL2, HADHA, HADHB, HAGH, HARS1, HAS1, HASPIN, HAUS4, HAVCR2, HAX1, HBD, HBM, HCAR3, HCK, HCLS1, HDAC10, HDAC3, HDAC7, HDAC9, HDGF, HDGFL2, HDLBP, HECTD3, HERC6, HEXA, HEXD, HGS, HIF1A, HIRA, HJURP, HK1, HK3, HKDC1, HLA-B, HLA-F, HM13, HMBS, HMCES, HMGA1, HMGB3, HMGN1, HMGN2, HMGN3, HMMR, HNRNPA1, HNRNPA2B1, HNRNPA3, HNRNPC, HNRNPD, HNRNPDL, HNRNPM, HNRNPU, HNRNPUL1, HOMER3, HP, HPCAL1, HPD, HPN, HPS1, HPSE, HRH2, HSD3B7, HSDL2, HSH2D, HSPA6, HSPB1, HSPD1, HSPE1, HTRA2, HUWE1, HVCN1, HYPK, ICAM2, ICAM3, IDH3B, IDS, IFI35, IFI6, IFIT3, IFITM1, IFITM3, IFNGR2, IFT52, IGBP1, IGF1, IGFBP7, IGFLR1, IGL, IGLL5, IKBKB, IKBKE, IL12RB1, IL15RA, IL18R1, IL18RAP, IL1R2, IL1RN, IL27, IL2RG, IL32, IL4R, IL5RA, IL6R, ILF2, ILF3, ILK, ILKAP, IMP4, IMPA2, IMPDH1, IMPDH2, ING4, INO80B, INO80E, INPP5K, INPPL1, INSC, INSL3, INTS10, INTS11, INTS8, INTU, IP6K1, IQSEC1, IRAG2, IRAK1, IRF1, IRF2, IRF3, IRF7, ISCU, ISG15, ISG20, ISOC2, IST1, ITGA1, ITGA2B, ITGA7, ITGAM, ITGAX, ITGB1BP1, ITGB2, ITGB3, ITGB7, ITM2C, ITPA, IVD, IWS1, JAK1, JAK3, JAML, JCHAIN, JMJD1C, JOSD2, JPT1, JTB, KARS1, KAT2A, KAT5, KAT7, KATNA1, KCNAB2, KCND1, KCNE1, KCNG1, KCNJ15, KCNJ4, KCNN3, KIAA1614, KIAA1958, KIF11, KIF18B, KIF22, KIF2C, KIF4A, KIF5C, KIFC3, KIR2DS4, KLC3, KLF1, KLF6, KLHDC3, KLHDC4, KLHDC7B, KLHDC8B, KLHL14, KLHL3, KLHL35, KLRB1, KLRC1, KLRC4-KLRK1, KLRG1, KMT2C, KPNA2, KPNB1, KREMEN1, KRI1, KRTCAP2, KTN1, KXD1, L3MBTL2, LAMC1, LAMP1, LAMP2, LAMTOR4, LAMTOR5, LAP3, LAPTM5, LARS1, LAS1L, LAT, LAT2, LCK, LCN2, LCP2, LFNG, LGALS1, LGALS3BP, LGALS9, LIG1, LILRA6, LILRB4, LIMD2, LIME1, LIMK2, LIN28A, LMAN1, LMBR1L, LMF2, LONP1, LPCAT4, LPGAT1, LRCH4, LRG1, LRMDA, LRPAP1, LRRC37A3, LRRC41, LRRN3, LRWD1, LSM12, LSM14B, LSM7, LTA4H, LTAP1, LTBP3, LTBR, LTF, LUC7L, LUC7L3, LYN, LYNX1, LYPD2, LYPLA2, M6PR, MACROH2A1, MAD2L1, MAD2L2, MADD, MAEA, MAF1, MAGEE1, MAGOH, MAN2A2, MAN2B1, MAN2C1, MANF, MAP1LC3B2, MAP2K2, MAP2K3, MAP3K3, MAP4K1, MAP4K2, MAP4K4, MAP7D1, MAPK12, MAPK1IP1L, MAPK3, MAPKAP1, MARCHF2, MARCHF3, MARK2, MARK3, MARS1, MAX, MBD1, MBD2, MBD4, MCEMP1, MCL1, MCM10, MCM2, MCM3, MCM4, MCM6, MCM7, MCMBP, MCOLN1, MCRS1, MDH1, MDK, MED15, MED16, MED28, MEF2B, MEFV, MELK, MEMO1, METTL17, METTL26, METTL3, MFNG, MGAT3, MGMT, MIB2, MICAL1, MIF4GD, MIIP, MILR1, MINDY1, MITD1, MIXL1, MKI67, MKNK2, MKRN1, MLKL, MLST8, MLX, MMP2, MMP8, MMP9, MOB2, MOB3A, MOGS, MOV10, MPDU1, MPO, MPP1, MPPE1, MPST, MPV17, MR1, MROH7, MRPL12, MRPL2, MRPL20, MRPL21, MRPL24, MRPL28, MRPL3, MRPL37, MRPL38, MRPL43, MRPL48, MRPL52, MRPL55, MRPS11, MRPS18A, MRPS27, MRPS5, MRRF, MRTFA, MS4A1, MS4A4A, MS4A6A, MS4A7, MSL3, MSRB1, MSRB3, MT1E, MT1F, MT1G, MT1X, MT2A, MTA2, MTARC1, MTDH, MTG1, MTHFD1L, MTIF3, MTMR14, MTX1, MUS81, MVB12A, MX1, MX2, MXD3, MXD4, MXRA7, MXRA8, MYBBP1A, MYBL2, MYBPC3, MYDGF, MYEF2, MYL12A, MYL6, MYL6B, MYL9, MYO15B, MYO18A, MYO1D, MYO1F, MYO1G, MYO7B, MYO9B, MZB1, MZT2A, MZT2B, N4BP1, NAA10, NAA60, NAAA, NACA, NADK, NADSYN1, NAGK, NAP1L1, NAPA, NARF, NARS1, NASP, NATD1, NAXE, NBEAL2, NBR1, NCAPG, NCAPH, NCBP2L, NCF1, NCF4, NCKAP1L, NCOA4, NCOR1, NCOR2, NDC80, NDUFA10, NDUFA11, NDUFA8, NDUFB10, NDUFB2, NDUFB9, NDUFS2, NDUFS3, NDUFS4, NDUFS7, NDUFV1, NDUFV2, NDUFV3, NECAP2, NECTIN2, NEDD4L, NEK2, NELL2, NES, NFAM1, NFATC2IP, NFE2, NFE2L1, NFKB2, NFKBIA, NFKBIE, NFU1, NHP2, NHS, NIBAN3, NINJ1, NIPBL, NISCH, NIT1, NKD1, NKIRAS2, NLRP1, NLRP12, NLRP4, NLRP6, NME1, NMI, NMRK1, NMT1, NOG, NOL3, NONO, NOP53, NOP56, NOS2, NOSIP, NPL, NPM1, NPRL2, NPRL3, NQO2, NR1H2, NR2E1, NRARP, NRCAM, NRDC, NRN1, NSFL1C, NT5DC2, NT5E, NTMT1, NTNG2, NTSR1, NUB1, NUBP1, NUBP2, NUCB1, NUCLEOLIN, NUDT22, NUDT5, NUF2, NUMA1, NUMB, NUP62, NUP88, NUP98, NUTF2, OAS1, OASL, OAZ1, OCEL1, OCIAD1, OCIAD2, ODF2, OGA, OGDH, OLA1, OLAH, OLFM4, OPLAH, OPRL1, OPTN, ORAI2, ORC1, ORM1, OS9, OSBP2, OSBPL10, OSCAR, OSM, OST4, OSTF1, OTUB1, OTUD5, OTULINL, P2RX5, P2RY10, P2RY14, PABPC1, PABPC4, PACS1, PADI2, PAF1, PAFAH1B1, PAFAH2, PAK1, PAK2, PANK2, PAPOLA, PAPPA, PAQR6, PARP1, PARP10, PARP12, PARVB, PARVG, PAX5, PAXX, PBK, PBXIP1, PCBP2, PCIF1, PCLAF, PCNA, PCYT2, PDCD4, PDCD6, PDCD6IP, PDHB, PDIA4, PDIA5, PDIA6, PDLIM1, PDLIM2, PDLIM7, PDXK, PEAK3, PECAM1, PER1, PES1, PET100, PEX11G, PF4V1, PFDN5, PFKFB3, PFKFB4, PFKL, PGAP6, PGD, PGGHG, PGLS, PGLYRP1, PGS1, PHB1, PHB2, PHF11, PHF21A, PHGDH, PHKA2, PHKG2, PHLDA3, PHPT1, PHYKPL, PI4KB, PIAS1, PICALM, PID1, PIEZO1, PIF1, PIGS, PIGT, PIH1D1, PIK3AP1, PIK3R5, PIKFYVE, PILRB, PIM3, PINK1, PIP4K2A, PIP4P1, PISD, PITPNA, PITPNM1, PITRM1, PITX1, PKM, PKMYT1, PKN1, PKN2, PLA2G4B, PLAAT4, PLAC8, PLAGL1, PLAUR, PLBD1, PLCD3, PLCG2, PLD3, PLD4, PLEK2, PLEKHG1, PLEKHG3, PLEKHG4B, PLEKHM2, PLGRKT, PLK1, PLPPR2, PLSCR1, PLTP, PLXND1, PMF1, PML, PMM1, PNKP, PNP, PNPLA1, PNPLA2, POC1A, POLB, POLD2, POLDIP3, POLE2, POLG, POLL, POLR1D, POLR2F, POLR2G, POLR2J3, POLR3GL, POLRMT, POP4, POPDC1, POR, POU2AF1, POU2F2, PPA2, PPARG, PPDPF, PPIB, PPID, PPIE, PPIH, PPM1A, PPM1F, PPM1M, PPP1CA, PPP1R12C, PPP1R2, PPP1R21, PPP1R7, PPP2R5C, PPP2R5D, PPP3CC, PPP4C, PPP4R3A, PPP6R1, PPP6R2, PPT1, PQBP1, PRCC, PRCP, PRDX2, PRDX4, PRDX5, PREB, PRKAG1, PRKCB, PRKCSH, PRMT1, PRMT5, PRMT7, PROB1, PROK2, PRR13, PRR14, PRR5, PRSS27, PRSS35, PSAP, PSAT1, PSMA1, PSMA2, PSMA4, PSMA5, PSMA7, PSMB10, PSMB4, PSMB6, PSMC1, PSMC5, PSMD13, PSMD2, PSMD4, PSMD6, PSMD8, PSMD9, PSME3IP1, PSTPIP1, PTBP1, PTCRA, PTGDR2, PTGES2, PTGES3, PTGR1, PTGS1, PTK2B, PTMA, PTMS, PTOV1, PTP4A2, PTPA, PTPN18, PTPN2, PTPN6, PTPRS, PTTG1, PTTG1IP, PXN, PYCARD, PYCR1, PYGM, PYM1, QARS1, QPCT, QRICH1, QTRT1, R3HCC1, R3HDM4, RAB20, RAB32, RAB37, RAB4B, RAB5C, RAB5IF, RAB8A, RABEPK, RABGAP1L, RAD23A, RAD51, RAD54L, RAD9A, RAF1, RALY, RAMAC, RAMACL, RAN, RANBP1, RANGAP1, RANGRF, RAP1GAP, RARA, RARG, RASAL3, RASGRP2, RASGRP4, RASSF1, RASSF8, RAVER1, RBCK1, RBL2, RBM14-RBM4, RBM23, RBM3, RBM34, RBM38, RBM39, RBM4B, RBM5, RBM6, RBM8A, RBP4, RBPJ, RBPMS2, RBX1, RCSD1, RDH11, RECQL4, RELA, RELB, RELT, REM2, RENBP, RER1, RESF1, RETN, RETREG2, REX1BD, REXO2, RFC2, RFX7, RFXANK, RGL1, RGL4, RGMA, RGS14, RGS16, RGS19, RGS2, RHBDF2, RHCE, RHD, RHOA, RHOC, RHOT2, RIC8A, RIGI, RILPL2, RIN3, RIOK3, RIPOR2, RIPOR3, RMC1, RMI2, RMND5B, RNASE1, RNASE2, RNASE3, RNASEK, RNASET2, RNF10, RNF123, RNF126, RNF145, RNF167, RNF181, RNF19B, RNF220, RNF25, RNF34, RNF4, RNF5, RNF7, RNPEP, RNPEPL1, RNPS1, ROGDI, ROM1, ROPN1L, RPA2, RPAP3, RPGRIP1, RPH3A, RPL10A, RPL11, RPL13, RPL13A, RPL15, RPL17, RPL19, RPL21, RPL23, RPL27A, RPL3, RPL31, RPL32, RPL34, RPL35A, RPL38, RPL39, RPL41, RPL5, RPL7, RPL8, RPLP0, RPLP2, RPN2, RPS10, RPS11, RPS12, RPS13, RPS15A, RPS19, RPS2, RPS20, RPS21, RPS24, RPS27, RPS29, RPS3, RPS3A, RPS5, RPS6KA4, RPS6KA5, RPS6KB2, RRAGD, RRM2, RRP12, RSPH9, RTN1, RTN2, RTN3, RTN4, RTP4, RTRAF, RUVBL2, S100A12, S100A3, S100A9, SACK1A, SACK1D, SAE1, SAFB, SAFB2, SAMD14, SAP30, SAP30BP, SAP30L, SAPCD2, SAR1A, SARAF, SARNP, SARS1, SART1, SAT1, SAT2, SBF1, SCAF11, SCAMP2, SCAP, SCART1, SCFD1, SCGB3A2, SCN1B, SCO2, SCP2, SCPEP1, SCYL1, SDC1, SDF2, SDF2L1, SDF4, SDHAF2, SDHD, SDK2, SDR39U1, SDSL, SEC11A, SEC11C, SEC13, SEC14L1, SEC23B, SEC24C, SEC61G, SEC62, SELENBP1, SELENOK, SELL, SELP, SEMA3B, SEMA4A, SEMA4B, SEMA6B, SENP3, SENP6, SEPHS1, SEPTIN1, SEPTIN4, SEPTIN6, SERF2, SERPINB10, SERPING1, SETD2, SETX, SEZ6L, SF3A2, SF3B2, SF3B3, SFI1, SGSM3, SGTA, SH2B1, SH2D3C, SH3BGRL, SH3BP1, SH3BP2, SH3BP5, SH3GLB1, SH3GLB2, SH3KBP1, SHARPIN, SHC1, SHCBP1, SHFL, SHISA5, SHKBP1, SHMT2, SHPRH, SIAH2, SIDT2, SIGIRR, SIGLEC5, SIGLEC7, SIGLEC8, SIL1, SIN3A, SIPA1, SIRPA, SIRPB1, SIRT6, SIRT7, SKA3, SKAP1, SLAMF7, SLBP, SLC11A1, SLC12A9, SLC16A10, SLC16A3, SLC1A4, SLC1A5, SLC1A7, SLC20A1, SLC22A1, SLC22A4, SLC25A11, SLC25A3, SLC25A37, SLC25A39, SLC26A8, SLC2A1, SLC2A3, SLC2A5, SLC35H1, SLC38A10, SLC38A5, SLC3A2, SLC44A2, SLC44A5, SLC4A1, SLC4A10, SLC50A1, SLC51A, SLC66A2, SLC66A3, SLC6A9, SLC75A1, SLC7A4, SLC7A5, SLC7A7, SLC9A7, SLCO3A1, SLCO4A1, SLPI, SLX9, SMARCA2, SMARCA4, SMARCC2, SMARCD3, SMARCE1, SMCHD1, SMIM1, SMIM5, SMIM7, SMOX, SMPD1, SMPD4, SMUG1, SNAP23, SNF8, SNRNP200, SNRNP70, SNRPA, SNRPC, SNRPN, SNURF, SNW1, SNX14, SNX17, SNX3, SNX5, SNX7, SOCS3, SOD1, SOD2, SON, SP100, SP140, SPACA6, SPACDR, SPAG5, SPARC, SPATC1, SPATS2L, SPC24, SPC25, SPCS2, SPG11, SPG21, SPG7, SPHK1, SPI1, SPIB, SPIC, SPINT2, SPNS1, SPOCD1, SPRYD3, SPSB1, SPTA1, SPTAN1, SPTB, SRA1, SRM, SRP14, SRPK2, SRRM1, SRRM2, SRSF11, SRSF2, SRSF4, SRSF5, SRSF6, SRSF7, SSB, SSBP3, SSBP4, SSR4, SSRP1, SSTR3, ST3GAL2, ST3GAL4, ST6GALNAC4, ST8SIA1, STAB1, STARD10, STARD3, STAT1, STAT2, STAT3, STAT5A, STAT6, STIM1, STK11, STK16, STK24, STK40, STMN1, STOM, STOML2, STRADA, STRN4, STUB1, STX10, STX4, STX5, STX8, STXBP2, STYXL1, SUGP2, SULF2, SULT1A1, SUMF2, SUN2, SUPT20H, SYMPK, SYNCRIP, SYNGR2, SYS1, SYTL1, SZRD1, SZT2, TACC3, TAF6, TANGO2, TAOK3, TAPBPL, TARBP2, TAS1R3, TBC1D1, TBC1D10A, TBC1D17, TBC1D22A, TBC1D25, TBXAS1, TCF25, TCF7, TCL1A, TCN1, TCN2, TCOF1, TCTN1, TDRD9, TECR, TEDC2, TEKT1, TENT5C, TERT, TES, TESC, TESPA1, TET2, TEX264, TFDP1, TFE3, TFG, TFIP11, TG, TGFB1, TGM2, TGOLN2, THEMIS2, TIAL1, TICRR, TIMM10, TIMM17B, TIMM44, TIMM9, TIMMDC1, TIMP1, TK1, TKFC, TKT, TLE3, TLR2, TLR5, TMBIM1, TMBIM6, TMC6, TMC8, TMCC1, TMCC2, TMCO2, TMED5, TMEM107, TMEM119, TMEM120A, TMEM127, TMEM140, TMEM141, TMEM14B, TMEM167A, TMEM179B, TMEM205, TMEM208, TMEM219, TMEM222, TMEM230, TMEM259, TMEM38A, TMEM40, TMEM45B, TMEM50A, TMEM63A, TMEM63B, TMEM69, TMEM91, TMSB4X, TMT1B, TMUB2, TMX2, TNFAIP2, TNFRSF13B, TNFRSF17, TNFRSF1A, TNFRSF4, TNFSF10, TNFSF13, TNFSF13B, TNFSF14, TNIP1, TNK2, TNNT1, TOLLIP, TOM1, TOMM7, TOP2A, TOR2A, TP53, TP53I11, TP53I13, TP53I3, TP73, TPGS2, TPM3, TPM4, TPP1, TPPP3, TPR, TPST1, TPST2, TPT1, TPX2, TRA2A, TRA2B, TRABD, TRADD, TRAF3IP3, TRAPPC14, TRAPPC3, TREML1, TREML4, TRIM28, TRIM34, TRIM69, TRIM8, TRIP13, TRIP4, TRMT1, TRMT2A, TRMT6, TRNAU1AP, TROAP, TRPC4AP, TRPM2, TRPV2, TSC2, TSC22D4, TSEN54, TSG101, TSHR, TSPAN32, TSPAN9, TSPO, TSR3, TSTD1, TTC24, TTC28, TTK, TTLL3, TTN, TUBA1A, TUBA1B, TUBB4B, TUBG1, TUBGCP2, TWF2, TXN2, TXNDC11, TXNDC17, TXNDC5, TXNL4A, TYK2, TYMP, TYMS, TYROBP, U2AF1L4, U2AF2, UAP1, UBA52, UBAC2, UBAP1, UBASH3A, UBB, UBC, UBE2B, UBE2C, UBE2D1, UBE2D3, UBE2F, UBE2G1, UBE2G2, UBE2I, UBE2J2, UBE2L6, UBE2S, UBE2T, UBL5, UBR4, UBTD1, UBXN1, UBXN11, UBXN6, UCHL1, UFD1, UGP2, UIMC1, UNC119, UNC13D, UNC93B1, UPB1, UPF3A, UPP1, UQCRB, UQCRC1, UQCRH, UQCRQ, UROD, USF1, USF2, USP10, USP13, USP15, USP18, USP34, USP39, USP4, USP48, USP5, USP53, UTRN, UXT, VAPA, VAV1, VCP, VDAC2, VKORC1, VMP1, VNN1, VNN2, VPS13C, VPS16, VPS28, VPS29, VPS33A, VPS51, VPS9D1, VRK3, VSIG10L, VSIR, VSTM2L, VTI1B, WAC, WARS1, WASHC3, WBP1, WDFY4, WDR13, WDR18, WDR26, WDR45, WDR6, WDR62, WDR74, WDR76, WFDC1, WIPF1, WIPI2, WNT5B, XAB2, XBP1, XK, XKR8, XPNPEP1, XPO6, XPOT, XRCC1, XRCC6, XRN2, YIF1B, YIPF1, YIPF2, YIPF3, YJU2, YKT6, YPEL3, YPEL5, YTHDF2, YWHAB, YY1AP1, ZBP1, ZBTB17, ZBTB32, ZBTB7C, ZC3H12A, ZC3H18, ZC3HAV1, ZDHHC12, ZDHHC19, ZDHHC24, ZER1, ZFAND3, ZFHX3, ZFP14, ZFP36L2, ZFPL1, ZFYVE19, ZIK1, ZMYND8, ZNF101, ZNF207, ZNF347, ZNF467, ZNF577, ZNF595, ZNF600, ZNF655, ZNF677, ZNF692, ZNF703, ZNF706, ZNF721, ZNF770, ZNF772, ZNF827, ZNF83, ZNF860, ZNRD2, ZSWIM7, ZSWIM8, ZWINT
Column: mmc12.xlsx-SARS-CoV-2_Severe-Table_S6_Overlap_of_alternatively_spliced_and_differentially_expressed_genes_in_severe_COVID-19
Caption: SARS-CoV-2 (Severe) group, compared with SARS-CoV-2 (Mild) group (Supplementary Figs. S5A and C and **Table S6**)  Multimedia component 12

Paper: PMC9854207 (part 2 of 5)
